Paper: PMC4281596
Source: Rummagene, which extracts columns of genes from supplementary tables. Genes are given as human symbols even where the study used another organism, and not in the table's order.

Column: main.nxml--Formula_code
Caption: formulations were treated mathematically according to krosmeyer equation. The obtained data are illustrated in **Table 3**  Kinetic constants (K), diffusional exponents (n) and correlation coefficients (r2) by linear regression of ln(Mt/M∞) vs ln t. The values are mean ± SD, n = 3F1F2F3F4F5F6F7F8
Genes (6): ATP5PF, F2, F3, F5, F7, F8
